Paper: PMC6051204
Source: Rummagene, which extracts columns of genes from supplementary tables. Genes are given as human symbols even where the study used another organism, and not in the table's order.

Column: CAM4-7-2797-s001.docx-0-Supplementary_Table_1_Polymorphisms_in_Folate-mediated_One-Carbon_Metabolism_by_Gene
Caption: SHMT1, SHMT2, SLC19A1, SLC29A1, TK1, TCN2, TYMP, TYMS, UMPH2, UMPK, UMPS, and UNG (Table **S1**)  Table S1. Polymorphisms in Folate‐mediated One‐Carbon Metabolism by Gene. Table S2. Candidate SNPs. Table S3. Selected subpathways and genes included  Click here for additional data file
Genes (47): AARS1, ABCC4, ADH1B, ADH1C, BHMT, BHMT2, CBS, DHFR, DNMT1, DNMT3A, DNMT3B, DPYD, DPYS, DUT, EHMT1, EHMT2, FDXR, FOLH1, FOLR1, FPGS, GGH, GNMT, MAT1A, MAT2B, MTHFD1, MTHFD2, MTHFR, MTR, MTRR, NFKB1, NME1, NME2, NT5C, PON1, PRDM2, RRM1, RRM2, SHMT1, SHMT2, SLC19A1, SLC29A1, TCN2, TK1, TYMP, TYMS, UMPS, UNG

Column: CAM4-7-2797-s001.docx-1-Supplementary_Table_2_Candidate_SNPs
Genes (21): ADH1B, ADH1C, BHMT2, DNMT1, DNMT3A, DNMT3B, EHMT1, EHMT2, FOLH1, GGH, MTHFD1, MTHFD2, MTHFR, MTR, MTRR, PON1, PRDM2, SHMT1, SLC19A1, TCN2, TYMS
